Paper: PMC5666310
Source: Rummagene, which extracts columns of genes from supplementary tables. Genes are given as human symbols even where the study used another organism, and not in the table's order.

Column: EMMM-9-1558.nxml--Antigen
Caption: CD33CD235aCD34CD3CD4CD8CD35CD46CD55CD59B2MMHC‐I
Genes (10): GYPA, CD4, B2M, CD46, CD55, CD33, CD8A, CR1, CD59, CD34
